Paper: PMC11843211
Source: Rummagene, which extracts columns of genes from supplementary tables. Genes are given as human symbols even where the study used another organism, and not in the table's order.

Column: v1.xml-Table_2-Unnamed_0
Genes (8): CHRNA1 CNDP1 CNTN1 ECH1 GPRIN1 IFRD1 M1AP TAFA4
